Source: Rummagene, which extracts columns of genes from supplementary tables. Genes are given as human symbols even where the study used another organism, and not in the table's order.

Genes (15): CDC50A SPINK6 GAPDH SOD2 KYNU CCND3 HIGD1A POU5F1 SOX2 CCHCR1 RLIM HGD SESN3 IL6ST CSRP1
Column: jcav15p2475.nxml-Table_1-Genes

Paper: PMC10988315
